Paper: PMC6509157
Gene lists read by software from the paper's tables and supplementary files (Rummagene). Names were converted to human gene symbols, whatever the organism studied; row order is not kept.

Column: fimmu-10-00950.nxml--Target_gene
Caption: SYBR Green Power mix (Applied Biosystems, #4367659, USA). All primer sequences are listed in **Table 3**  Primer sequencesP2X7CD40CD206P2Y12LPLANGPTL418SHMBS
Genes (7): LPL, CD40, P2RY12, ANGPTL4, P2RX7, MRC1, HMBS
